Paper: PMC10304088
Source: Rummagene, which extracts columns of genes from supplementary tables. Genes are given as human symbols even where the study used another organism, and not in the table's order.

Column: pathogens-12-00785.pdf-0-Sequence
Genes (9): DENND2B, CD82, MMP11, CRYBG1, ST7, SDCBP, KLF6, ST14, ST13
